Paper: PMC11821528 (part 3 of 5)
Gene lists read by software from the paper's tables and supplementary files (Rummagene). Names were converted to human gene symbols, whatever the organism studied; row order is not kept.

Column: 41588_2024_2050_MOESM5_ESM.xlsx-OPCs-Gene
Genes (650): NUP153 FNDC8 TRMO CCDC68 OR4D1 MPV17L MSH4 PTGIR ATF2 IWS1 RBM17 SLF2 EFCAB13 RUBCN DHX9 KDELR2 CLEC18C GJB4 GLOD4 NDUFA11 PRODH FITM1 TGFBI CR2 C10orf143 CASP3 XKR9 NUDT14 MYMK HTR2A KCTD13 LYPLAL1 CKMT2 PDE10A MIA2 METTL27 PROX2 RIT1 RTF2 ATAD2B CRB3 CEP83 CSTB CRISPLD2 AMH ACAP2 MARCO PLXDC2 TLE4 FAR2 MEIS2 METTL21A SH3GL2 GALNT11 ANKS6 SLC9C1 PWP2 SLAIN1 PCDHGA6 REPS1 CHGA ACVRL1 MYRFL ZNF175 HNRNPD INVS GALM LRP6 GNB3 ITGA2B CMPK1 FGGY CSMD1 ATM RRP15 TWSG1 NME6 ZNF484 FSCB CD28 KLRB1 POP1 TXLNB ZBED6 RGR ARPC2 SH3GLB1 C2orf72 SOX8 THBS1 PTTG1 PUM3 HDGFL2 MACF1 SENP6 SNORC FRMD3 FBXL20 PLA2R1 DNAJC15 ZNF878 FBXL17 CPA6 TTYH2 RELL2 COPA ART3 KIF6 ALPK2 ADCY8 TIGD7 CCDC158 SLC2A2 EGLN3 KIF26B AGR3 PANX3 ALOX5 U2AF1L4 PPP1R12B APAF1 LAMP1 STX19 PUS10 TOP6BL DDX49 NGLY1 STX8 GNA15 ASTN1 LMTK2 WNT7B TMEM232 NAGA MTNR1A MERTK PAX8 ZNF559 TMEM39A SPMIP8 RBM33 SPHK1 GHRL RDX PRIMPOL TBCB LOXL1 TRPM6 PCDHB15 DMAC2 NEURL1B TBC1D26 AHRR EBLN2 ERRFI1 CRIP1 NPIPA5 SPART RRP7A DTNB INSR CNMD ANXA11 LCA5 PLK3 PDE4C MPIG6B GABRP TFPI INO80D SUCLG2 AK4 PENK CBLN3 TRPM8 EVI5L DOK7 RAD18 SLC28A2 BEND7 CRYBB2 NBPF3 SLC44A5 ZNF521 PCDHGB2 ZCRB1 TMEM141 GALP HFM1 COL19A1 FABP12 GPR45 DENND3 PROZ PON2 EZR IGLL1 CACNG5 C5orf63 GLIS3 ITSN2 OSBP2 VSTM5 GAS6 OR4E2 ARHGAP15 LYPD3 MPLKIP CD96 MTMR7 NAPG RFXAP POLQ PCTP MYOM1 ARHGAP20 NCKAP5 GALC OR2L5 APP PITPNB VSIG10L2 NPHP3 VEZT UNC93A ZNF713 DNAH7 PXK ATG7 SPATA1 NSUN2 TMEM59L KIF20B CPEB4 APC2 METAP1D UNC79 ATAD3C ANKRD11 LRP2 ATP13A3 C5orf58 SRGAP3 KLRC2 ICE2 PRMT1 PYGO1 CYP51A1 PCDHGB6 ESR1 ZSCAN5A TXNDC15 C8B TYW1 MCPH1 ADAMTS18 CLDN11 MYBL1 CLIC6 PLEKHH2 FABP9 HP CACNB2 CPNE1 FARP2 GRIA4 ANXA6 ISG20L2 GALNT17 TPSB2 B4GALT6 MEAK7 ARID3A TTK PLEKHH3 ARSB PDE7A KCNAB1 HPSE VPS13A FAM168B AS3MT LYZL6 CD5 SULT4A1 TNPO1 SYCP3 TRAF1 GABRB3 SMAD5 TRIM9 PRDM8 PLEKHA6 SLC5A11 TMPRSS3 NDUFB5 TRAPPC12 PGM3 RAPGEF5 GPR132 TRPV2 AGO4 CADPS ZNF888 CYP27A1 C22orf15 CEP164 CEP170 DNMT3L RB1CC1 HTR5A ATAD1 SLC9A9 DPY19L4 CCDC122 ZNF483 AURKC CPSF1 PADI6 SHISA9 SCG2 ZNF772 RAD21L1 PHIP AZGP1 SLC51A RAD23B ATP2B4 PFKP ZP3 CD151 CPQ RAMP1 DPYSL3 NARF SNCG DPYSL2 GREM2 HLA-DOB LRRC4B MMP25 CLEC18A DHCR7 CATSPER3 POLR2F SLC26A8 ZNF316 GUCY2D DOK6 RIT2 AAGAB TMX3 SLC23A3 CASP9 CORO7 BOD1L1 ZNF586 CCDC6 ZNF154 HPR CLDN12 ZNF195 FAM110A TRMT2A ZNF208 RDH5 SUPT3H NUP85 AADAC FRRS1L WNK1 CLDND1 FUT9 ZNF814 MOB3A TRPC1 DLK1 MGRN1 MOXD1 LRRFIP1 HECTD4 AKAP9 UBR3 ATP8B3 RAB27B VNN1 CACTIN RNF43 GSDMD ESRRB ARFGEF3 TMEM209 SFXN5 SAP30 CLCA2 PABPC1L SOCS1 MIIP XRCC2 ING3 SFTPA2 PI15 RPE65 DOCK5 HNRNPH1 MUC20 RHD UVSSA PHF21B SMURF1 TDP1 DYM FABP1 PER2 TMEM88 KCNMA1 PCDHGA4 SSH2 LURAP1L BTRC TRIM29 MAB21L3 TXN2 APTX D2HGDH HRC HPS4 DUSP19 OR6N1 KLHL1 CCDC146 IL13 FN1 GLP1R GLYAT TMEM131L DYNC1LI2 TMEM150C POMC ITPRIP RHOBTB1 MTIF3 TAF1D CRADD SMARCE1 GABRA2 BHLHE22 LRRIQ3 PDIA2 NPIPB3 GNAL ZNF12 NPIPB13 CRISPLD1 ANKRD10 DSCC1 OR2A14 ADAMTS9 KLRC3 CCSER1 HEYL MIDN SCART1 VWA7 LGI2 KANSL1 TRAPPC2L TSTD1 SMARCA4 SLC25A16 CCDC77 GPR149 SPMIP5 EIF4G2 AKT1S1 MZT2A CUL5 ZFAT UBQLN4 TBCK PRKCA PTDSS1 CGNL1 NSA2 GTF2H2 PLCB2 UBE2G2 GATAD2B PSMD6 ANKRD18B PPM1D GAK UNG WNT7A CLTB NCAPG2 FOXD1 EHBP1 WDR17 APOA1 TADA2A POT1 RUFY4 TRAP1 ZDHHC17 MTCH2 FBXO7 POC5 ABCA12 ACP6 VSTM2A LRP2BP UBE2H MRPL23 ZNF365 JMJD7 RPIA ASB10 CCAR1 ERG OTOS GEMIN2 GRK3 PREP AVEN ELOVL7 YBEY COLEC11 ALDH3A1 IRX6 ARMC8 FAM135A IRAK2 RNASEH1 PTPRN2 SLC25A26 FOXRED1 UBR2 ALOX15B CCZ1B KLHL23 SKA3 PDE9A PRRC2C RCN2 CYB5R5 UBIAD1 SIDT1 LGALSL CYP2A7 PABPC3 NTN4 SYNE1 TSPAN16 XRCC5 DAZAP2 NBPF26 HAGHL MYL7 TLL1 GRIA2 RNF113B DPM1 ANKRD65 ZC3H12C CD59 LYAR DNAJC21 UHRF2 PRKCE WIPF1 FIGNL1 NME5 ZSWIM7 TDRD6 MAP6D1 PPP2R5C PDE2A SDK2 FOXA3 QTRT1 TAF11 CREB3L3 GPAA1 PHLPP1 FLOT1 NCLN AKR1C2 GJC1 TGIF2 CNTNAP4 SRA1 ARL17A TIMP4 PHYH PPA1 GLIPR1L2 LY75 PIKFYVE TACC1 SAP130 LBHD2 TBC1D3D RBBP6 PTPRJ SHLD2 OR2B11 IL22RA2 TM4SF18 POLR2J2 CNBD1 SLC35G1 PCDHA9 TMPRSS5 PHTF2 DIPK1A TEAD1 EMX2 SMIM26 CFAP73 COG4 HP1BP3 LIMD1 PDE1C MYO16 PARP11 F2RL2 OR11G2 ASB3 CEP72 PIGF TOP1MT CUTC CLUL1 AGPAT4 CACNB4 APOB ELF3 UBE3A IL40 USP15 TRAPPC10 ADIPOR2 DYNC1H1 PNPLA8 DDIT4 TBC1D22A POM121L2 STYX ALG6

Column: 41588_2024_2050_MOESM5_ESM.xlsx-Pericytes-Gene
Genes (196): NAPRT SCMH1 GCM1 KIAA0232 EPG5 RPL32 FOXC1 IQANK1 RBM6 ALLC PTPN12 RBM20 GRIN2B COL18A1 ADGRE1 PLEKHN1 SLC3A1 RADIL IRX2 KLRK1 CD58 FRAS1 CASC3 NSUN6 ITGB6 KIF16B LPGAT1 ZNF232 CPB1 CRHR1 YTHDC1 LARP7 TADA2A ASXL2 VNN1 PHF14 RCBTB2 HMCN2 OPTC SULT1C2 MROH6 SLC1A6 MARK3 UBA3 TMED4 EXT2 ARL5C RPTOR RREB1 ARL17A PAFAH1B2 PPP4R1 GSTM1 C11orf42 KRCC1 SMOC2 PIK3CA IFNGR2 UBA52 RIPPLY2 SRSF10 DCAF10 XRRA1 UBE4A FOXP2 DNAJC21 RIMS2 TUBA3D HLA-DQB1 CNTN4 EPB41L4A PDCD4 GPALPP1 CIT SCUBE1 LRRC37A2 KCND3 SIPA1L2 PCNP DNAI2 IL23R TGFBR1 MMRN1 FRMD3 FOXD1 SEC14L1 PPIG PRKACB ZC3HAV1 TRAPPC12 RAD21 CRX SLC2A11 PRSS57 ANO5 REST RABEP1 ATP10A PDIA2 EPB41L2 LRSAM1 OTOP1 CD28 SLIT1 SOS2 ZNF473 HERPUD2 ASPH MS4A15 GDNF WNT10A ZNF652 EXO1 XKR9 RFXAP ZNF648 GOLGA8S P2RX5 PAXBP1 GABBR2 A4GALT XAF1 PLCB4 AHSG TRPC7 LNPEP TMEM196 IL33R MAPK8 NLRP11 TET2 ZNF148 ITGB3BP HIPK1 NAV1 TRA2A MS4A6E KAT5 GEMIN2 TOGARAM2 MYT1 CYFIP1 WWTR1 BICDL1 OR2A5 CYBRD1 TRERF1 FMO3 CCDC42 GEN1 TPM4 TMEM191C ADGRL2 CHMP5 ADGRG3 TXNL1 SIRPB1 ARL1 NTRK3 PLEKHB2 PDSS2 RRM1 PRKCG TTC14 SOAT2 CAPS2 ZNF816 DEAF1 RNF111 DHX9 RIPK4 BOD1L1 TAOK3 GRB10 MAGI3 BHMT2 C13orf42 WTAP TAF3 ADAM17 MAP3K13 TAS2R10 SPEN MAFK CDADC1 ARL15 FKBP1A PITPNB TMEM215 ADAMTS18 CCN6 SDC2 SAR1B RABGAP1L SV2B UBE2U

Column: 41588_2024_2050_MOESM7_ESM.xlsx-COLOCs-Unnamed_3
Genes (269): DEPTOR CCR10 ANKRD36 CASS4 FURIN PHLDA3 WASHC3 STRC KMT5A PRSS36 TMEM163 CDC42 GINM1 CNOT1 ZMYND19 HEATR4 CTNNA1 SLC24A4 SLC25A17 PTPA NSF HOMER1 PRSS8 TP53INP1 ARL17A ERI1 ANKRD45 FOXN4 FOXN2 TRIM37 TRAF3 SCFD1 SGF29 IRF3 MAST4 ICA1L ASIC1 TBKBP1 ZNF823 RANGAP1 FGFRL1 ZYX XKR6 PLEKHM1 ERCC3 SERAC1 ANKRD54 SETD6 ABLIM3 SLC9A8 HABP4 EIF3G NPIPB6 SHISA6 DOCK7 DBN1 MAN2A1 REELD1 PABPC1 CLU PACS1 DENND4B HLA-DMB GGT7 COL11A2 SCN4B CD300LG LAMB2 WNT8A FBXO31 KCTD13 SLC68A1 PCCB ZNF786 PAK4 EFL1 GPNMB ORC4 PLCL2 GATAD2A FAM120AOS ABCB9 CYP3A5 LRFN5 HLA-DQB1 TNFRSF1A KANSL3 CCDC88C KLHL24 VARS2 ANAPC1 USP6NL RNFT1 MTCH2 VASN ZNF180 DISP2 TMEM170B FANCA ERC2 YLPM1 POC1B RERE ZSCAN2 GOLGA6L9 TNR SLX1A MYO6 ZFP57 CDC14B MKLN1 NDUFB2 DHFR2 ACE LRRC37A2 SNX31 ACTR5 C1QTNF4 MRPL11 MAPK3 VAMP2 MAPK6 SMIM32 WDR73 CUL9 HLA-DOB C15orf40 NPIPB13 PLEC COL16A1 SNCA MAP2K5 TUFM MAPT TP53INP2 MMAB GPX3 WBP2 BACH2 SLC9C2 MYT1L EVPL NPIPB9 EFCAB13 ANAPC4 HLA-A BRWD1 TAP2 DNAJC6 NT5C2 ST13 HLA-DQA1 OSBPL2 PLPP5 BEGAIN ADD3 APH1B BAG5 RNASEH2C ARHGAP27 EIF3CL CYP7B1 DALRD3 LATS1 TBX6 ITGB5 PICALM HCFC2 WBP2NL SLC20A2 STAU1 ZNF446 TMEM87B SUOX ISG20 EFEMP1 MYO19 CD38 ZNF318 THAP3 MYO1H RILP BTN3A2 SULT1A2 TOMM40L BIN1 LSM6 NMT1 LRRC37A VCAN PDE8A HAUS2 CR1 PPM1E RAB38 NUP43 IFITM3 EXD2 GMPPB DPYD MXD3 ALOX12 SLC12A5 LY6G5C RPS26 BCL7C SLC2A4 SH2B1 INO80E NOTCH4 ASB3 SLC5A11 FAM53C FCHO1 PHLDB1 CRHR1 COP1 BTN3A3 JMJD1C ZNF398 EGFR ANKRD46 FADS1 MMRN1 YPEL3 CR2 AMT JAZF1 EML1 SCIMP PMM1 FERMT2 PSMG1 ALMS1 FLOT1 KANSL1 TRANK1 CDSN NEGR1 ADAM15 STX19 GPC2 SFTA2 CYP24A1 RHEBL1 MGAT3 OGFOD2 NUP160 DNAJA3 GCAT HLA-DMA TMTC1 DCAKD RASGEF1C ACTR3C ASPHD1 FTCDNL1 MMP9 SRSF12 LRRC57 LRRFIP2 EEF1AKMT3 NBEAL1 CALCRL CLN3 SCN3B GARNL3 CIB1 ZNF804A

Column: 41588_2024_2050_MOESM8_ESM.xlsx-COLOCs_interaction-Unnamed_3
Genes (63): BEGAIN ANKRD45 MYO1H SLC12A5 RASGEF1C NPIPB13 TP53INP1 DNAJC6 MGAT3 STX19 TBKBP1 DEPTOR NT5C2 KCTD13 FOXN2 TRANK1 ASB3 STRC FAM53C PAK4 INO80E SCN3B C15orf40 IFITM3 SNCA ZNF786 CR2 C1QTNF4 PRSS8 ITGB5 EFEMP1 PSMG1 BRWD1 CR1 HABP4 PCCB ZNF446 TRAF3 ZNF823 CYP7B1 SUOX DBN1 SNX31 BCL7C HEATR4 PLEC LRRC57 SHISA6 PRSS36 EEF1AKMT3 NDUFB2 SLC25A17 CYP24A1 DALRD3 CALCRL COP1 ANKRD36 GMPPB MTCH2 NPIPB9 ANAPC1 CDC42 RAB38

Column: 41588_2024_2050_MOESM9_ESM.xlsx-Astrocytes-Unnamed_2
Genes (1101): TXNL4B MFAP3 MYO1H CANX VAT1L LAPTM4B UNC79 SPSB2 ICAM3 CNOT6L HSP90B1 TRPV1 SLC15A3 ZKSCAN3 KIAA0319L LRRC47 CCDC144A FUCA2 POPDC3 ACE HLA-C TOGARAM2 TRARG1 HAGH KANSL1 VEZT APBA2 RAD21L1 CYP27A1 TECTB TRPM3 NPIPA5 C11orf65 NCOA6 NSUN2 WDR86 NAGK RGPD8 CD3G SCN4B MTCL1 GADL1 GALP SCG5 TRIM66 BCL2L14 SYNE1 CAMSAP2 SCOC UBXN2A PSMG3 TFB1M PDPN LURAP1 ZNF514 STC2 GCNT1 COLGALT2 RBM6 RHBDL2 CPSF4L PM20D1 KRT80 TXNDC15 DNA2 C1QTNF7 ZNF521 INPP4B NBPF26 VPS13B RMDN2 DPH1 DGKB ZNF839 ROGDI YOD1 TYW1B PPP2R3C CLHC1 EPB41L4A AGT LRRC37A2 MGAM2 LMO7 LMX1A TMEM144 MAEL GAL3ST2 LINS1 COL20A1 FGF23 HTATIP2 PPP1R12A ACADM CSGALNACT2 PPP1R2B UCP1 HLA-DOB ANXA11 GNG7 MTX3 ASTN2 SLC13A4 GOLGA8B VAMP1 PARP12 ARL16 CACYBP RYR1 TRMT1 SLC30A9 SNORC LTB4R2 SPCS3 WSCD1 VEPH1 EMP2 ALG8 ABCC8 DPY19L2 UPK1B HLA-DMA GRHL3 SHC4 IGFLR1 UST ZNF583 SLC35G2 SLC36A1 PILRB CCDC125 BRINP1 GUCY1A2 PLA2R1 PXYLP1 ZC3H12C FRZB ZMYND11 WSCD2 N4BP2L1 IQCB1 EGFR RPN1 TNFAIP2 CHRNA5 NAPSA CHST8 TOLLIP SERPINC1 ZHX3 GP2 ZNF93 PTK7 OSCP1 TFEB CES1 FABP3 CCDC141 FAS POU2F3 PCNP SMIM24 PCBP3 PTPN20 CCDC163 PBX2 CRHR1 CACTIN SPACA9 EPO IFI27L2 MCOLN2 SAXO2 BHMT EPSTI1 FABP6 LHX6 PWP2 CBS CD164L2 ARHGEF25 MGAT1 KCNAB3 FABP1 GFM1 RERG ASNSD1 GON7 SLC25A41 ARHGAP45 EFR3B C11orf96 DNAJC3 PRB2 CSNK2A1 KIF1C CSDC2 ACOT6 RBM39 ZNF709 MAST4 UBE2U THAP7 ANKRD40 DUSP8 RPIA AXDND1 FOXN2 HHEX SERPINB11 RAB3IL1 KRT24 DDX55 TMPRSS2 FAM114A1 TAMM41 ARL14EP ACTA2 DPY30 MIDN GLIPR1 CDC34 TPST2 RPL26L1 TIPIN SIRAL2 MRFAP1 MGAM DNAJC6 TAF1C SAAL1 WNT8B BSG EFHB ATP2B2 PRMT2IP SNX20 ERLIN2 ZPR1 AMPD3 SYCE3 CHST9 LEPR CCDC59 SLC7A2 SERAC1 KHDC1 SNX31 INSYN1 UMPS RNASE10 CNPY1 ATG9B EEF1E1 LRP1B BARD1 RIN3 SFTPD TUBGCP6 NMT1 LATS2 PABPC1L GPR149 DPYSL5 GNGT2 TBCK CALCRL TBX10 ABO SNX19 FAM194C ODAPH EPHA4 ZKSCAN1 PRAME GAS7 RAB5B LSR SPATA6L ZNF429 ADGRE3 RGS7 ACSS3 C8orf76 SPON2 ZNF530 METAP2 EDEM3 F11 TRIM4 ZNF385A ATP13A3 CCL22 SFXN4 STAMBPL1 CDK10 NPC1 SLC35A3 LRP8 HLA-DRA SPATA20 MYL12A MBNL2 TBC1D3D DIP2B CRB2 CAV1 CD200 ZDHHC2 C16orf89 HEY2 RANBP17 CENPP PVALB ACVR2B SLC26A9 OXSR1 RPL15 RCAN2 ZBTB43 GFRA1 SLC18A2 CCDC88B SPX NEK6 UACA ARHGEF40 UBAP2L FBXO45 CBY3 S100A7 RNASE1 SLC39A10 SLC25A24 MPP7 ARID5B GPR156 RDH10 RPLP2 GLIPR1L2 EXOSC6 CNKSR3 HERPUD1 ZDHHC21 SCARB2 KANK2 AKR1C3 RERE MSH4 TM2D2 FAM153A SLC7A6 WFIKKN1 HTRA3 INTS3 RPH3AL JAKMIP3 VENTX CDC14B TTC3 ATP5MF RRN3 SLC29A2 GRAMD4 SRP14 LRCH3 TESK2 FN1 TOM1L1 INSIG1 DAB1 SDK1 CMTM1 TRIP11 ZNF273 FMN2 CCBE1 PLBD2 ULK4 TMEM25 ERP27 ADD2 UBALD2 SPATA1 ELOVL7 CSNK2A2 ATP5MC2 RFNG ITPK1 TMPRSS11A DHX30 MBOAT7 FLYWCH1 IQGAP1 AGBL4 SUMO3 EAF2 PRKAR2B HDHD3 BRF1 PIGZ ZNF257 PGGHG IRF1 STMN3 ARL17A GRID2IP MEX3D OMA1 RGR C20orf96 FREM2 CCDC88C FAM171A1 IGF2R CPT1C MYO1C COLEC11 COL6A1 GET4 DLG2 PPP4R1 FREM3 S100A13 CPT2 STPG1 BLNK ANKFY1 ALDH9A1 TRPV3 ARL5A WDR73 MVD TTC23 HP STAB2 SPINT4 ZBTB49 LTF MIPEP ZNF667 PET100 ZSCAN1 PPM1B PPP2R5A SNRNP70 NDUFB2 MAP3K13 PLGLB2 POTEJ ZNF484 LPL GJD4 LRMDA TMEM184C ZNF266 DRC4 ASB1 FAM8A1 SERGEF ZNF208 TRMT44 PI4KA SPDYE2 LMNTD1 RNF20 APOL3 RTN4RL1 ADCY1 C9orf72 DMXL1 FAM89A USP21 ZNF100 TMEM178A TNFSF10 HSBP1 COL6A2 PRB1 TMEM250 IRGM GSTT2B PPFIA2 SNAI2 LAIR1 MICA CAPN8 CASP7 NSF PENK SLC35G5 PAQR6 PRKACA ZNF880 ADAM33 SIGLECL1 ZNF438 KLRD1 GUCY2C USP6 ZCCHC17 ACAP2 VIM TMEM98 CARMIL3 CAPN9 CRELD1 XRCC2 WFIKKN2 MYO6 TEKT5 PHF5A MSRB3 MET ALDH8A1 PLIN3 HLA-DPB1 DPYSL4 IGFBP7 GRIK2 DNAJC17 AEBP1 PNMA8C TCFL5 GMPPB TMT1A ATXN7L3B NKD2 WFDC10B CCDC73 CD53 MEGF11 EPB41 MDM4 PGM2 COG6 GGCT PDE3A RSPO4 SLIT3 HK1 CTBS KNOP1 NEU4 BRIX1 DNPH1 WDSUB1 GAA CACNB2 ECM1 ERGIC3 LRIG1 LITAF SSH1 ITGB3BP TMEM132C NUMBL PRR15 BCL11B FAM181A SBSPON ZKSCAN2 LCA5L TAB2 FSTL5 MRPL43 IDH1 VILL MRPL37 XAF1 ARL2BP COLEC12 PGAM5 MPDZ RFWD3 PPP1R14C FBXO7 TNFRSF11B CYP4F12 SLC5A11 KCNQ2 GATA2 TRIM29 ARHGAP42 SLC5A7 FN3K EFHC1 ZFYVE16 CFB COBL TIMM13 GTSF1 NDUFC1 SNTB1 CENPU ERCC6L2 SFRP2 KCNMB1 MYOM2 PCED1B ARG2 LYSMD4 MXRA7 COL5A3 HACD2 SLC4A1 KCNA2 WWOX FABP5 ARFIP2 OR7D2 NPIPB2 CLVS2 KCNF1 VAMP8 IMMP1L SLC2A4RG DBF4B FBXO32 C16orf95 MYNN AHNAK ADCY3 EPHB2 CEP112 RAB27A PLIN2 CYP4F3 SPSB4 VPS8 CCDC24 ZNF300 DSCC1 WBP2NL DNAH9 OR2L3 HRNR PDE10A SLC22A7 SOX1 TSPAN11 SRSF6 GC TCF4 KCNE4 KIAA0232 ZNF683 CPNE2 ARHGAP28 LTA4H OR4F17 CAMK4 ZKSCAN8 DRD2 TAGLN3 CAPRIN2 STARD4 SLC67A1 TC2N PRSS55 ATAD2B ARPC5L JHY UBASH3A EIF3K UBTD1 SLC7A7 MPPE1 MTUS1 BTNL2 EIF4A3 NGF E2F8 PSMD9 SLPI KCP PRKG1 NEMP2 ZNF19 FOXD4 PTEN MGST1 RHBDL3 TDP1 KLHDC4 THNSL2 TMEM177 ITGB7 ALG6 DNAJC15 ANO7 FHAD1 PDCD6IP TAPBP JUN RBM25 LONP1 BTBD8 RBM38 KCNIP1 HSD17B13 ELMO1 PAX8 SMUG1 PROSER3 LAMA1 MAP3K2 AKR1D1 MRPL4 ZMYND15 LGR5 OIP5 CCZ1B CEP85 GSTM3 CERS5 OPN1SW SACK1G CTTNBP2 MFAP2 ASRGL1 GABRA4 STK3 ICOS KMT5C MATK U2AF1 TEX15 LRRC37A SMIM21 STXBP6 TK2 CAPN13 KIAA1328 ZFYVE19 FGF6 GSTT4 MRPL23 ESM1 POMZP3 CCDC25 CDH13 LILRB2 NOMO3 EXT2 ZNF644 FAM204A F11R SLC24A5 PIK3R6 THOC1 ZFP30 BID HSD17B6 ANKRD36B NPTN GPNMB OSBPL11 KIF6 CIB2 RAP1GAP2 CCM2L RHD RIF1 JDP2 CXCL12 GSDMD GCNT4 POC5 HLA-B HSPA1B USP29 OPA1 ARHGAP40 FOXRED1 URAD TALDO1 TG TSBP1 DNAJC7 TMEM235 ZNF451 ID1 GTF2H2 AJUBA ARPC2 EPDR1 PLD5 ZNF608 KLHL5 TNFSF11 NT5C DRC2 PSORS1C1 STARD6 TENM2 DNAJC27 PKD2 KLRC1 ZNF319 OSBPL2 ITGAV SETD4 CYP27B1 GCFC2 SNX7 CHRNA4 MATN2 DIP2C TBC1D31 CRYZL1 SIGLEC14 PPT2 RCN2 KISS1 ATXN3 TNFAIP6 KLK2 WT1 FCRL4 PACRG ABCD2 PAWR CLEC4D AKAP3 B3GALT5 RALA OR3A2 GAD1 UCP3 LAMP3 B4GALT4 FKRP NMRK1 ECHDC3 DHTKD1 PINLYP UBQLN1 HLA-F CCDC9 GDPD1 TPM2 DNAH7 AKT2 LRRIQ3 RIMS1 BEST1 PLPP3 LTAP1 VASH2 XKR9 TCP11L1 ITGB6 ZNF718 SLC6A1 GALNT18 CEP192 DENND5B TEAD2 RRP7A CLEC2D CEP128 NEDD1 ANKRD27 IMMT TSEN34 ING2 ALDH1B1 GALNT9 YBEY PPIP5K2 DNLZ SMIM32 ALDH7A1 MYH11 GPRIN3 MYOZ2 AFDN C5AR1 LZTS1 PLXNA4 TCIM GATAD2A ZNF738 ABCA5 NKX6-3 CCDC40 MCPH1 OAT DSG3 MLEC CCDC175 SLC6A11 CDADC1 PDPK1 GRM7 XRRA1 ABLIM3 ECM2 KLF3 PGPEP1L STEAP2 WFDC8 HINFP LCNL1 SPATA7 DDX11 ZDHHC20 CCDC177 ATP10B TRIM5 CD247 FBXL7 SUMF1 NDFIP2 NEDD4 NAPG APOLD1 VSX1 BAIAP3 DRC9 ANO5 GTPBP4 LBH THSD4 USP16 LIN7A HERC6 SLC37A1 NALCN PDYN SNX14 IGHMBP2 ACLY RAB11FIP4 OXTR MRPL41 APC2 TRAPPC13 SERHL2 YWHAG E2F7 CEP95 IDO1 SCD5 FBH1 MEFV SLC45A4 ZSCAN5A PIRT NAPRT ADAMTS17 SPATA33 RASEF RDX TMEM65 ZNF254 SPATA22 MIOX PLEKHM3 ST8SIA1 GEMIN4 RWDD2B FLI1 HSPB3 SUSD1 RNF38 C12orf76 GLRX2 ADGRG7 HABP4 TPSD1 SACM1L SDF2L1 DISP2 HSPB6 ZNF534 CEACAM19 LYPD6B CROCC FIGNL1 GZMM CCDC122 TTLL12 STX19 PTH FAM174B IGSF23 RIOX2 BPTF SHROOM1 HLA-DMB FOXA3 SLC27A3 STMP1 ESPNL NTN5 AAMP CCDC32 SLAMF1 SLC28A2 ZNF577 IQGAP2 MYRFL ARHGAP23 CUL7 SEC24A ROPN1B GPR171 SAMD7 SELENOS LIN54 RAD51AP1 DEMA1 PLD2 SGTA GMCL1 SECTM1 XYLT2 NDUFA13 SERPINA10 ZNF195 DEPTOR TNFRSF10C NAB1 BTG3 ZNF404 GPR35 EPB41L2 ZNF816 POU3F3 RANBP9 CA12 WDR59 LARP1 ATP2C2 DKK3 LAMA2 LDHC RNASEH2B PLEKHA4 CYP4V2 ZSCAN18 ENPP2 ZSCAN31 PSMA7 VXN ZNF524 ADGRV1 SAMD9L GSTM2 SNCA DENND2D FBN2 TWF1 OR2L13 DDX31 ZNF525 AGA APIP ECI2 HPS5 TTLL6 VPS28 LSM7 ZBTB47 SH2B2 DMRT2 SYDE2 MGRN1 IGFBP5 TNK2 TDRD9 LIAT1 NUSAP1 CCDC158 SAMD5 PTER NTM TRMT9B PSMD4 CWF19L1 ZNF354B TRAPPC9 GSTM5 LYPD8 ACOT1 CEP68 ATP4A OGFOD1 TMEM185B SIRPB2 OGFR ZFP90 TRDN CAPZB PPM1E ZBTB32 TMPRSS11D SLC1A1 PNP

Column: 41588_2024_2050_MOESM9_ESM.xlsx-Endothelial_Cells-Gene
Genes (356): PAPSS1 TMEM215 LRRC37A2 TDP2 HPSE2 SEC23B EXOC6B PHACTR3 FAM174A FBXW12 PDE10A SIGLEC7 RAD51AP1 GSTT2B SLFN5 NDUFS7 TPTE2 DDR2 GDNF ANGPTL5 RFX2 CMTM6 ADA2 ZNF732 SLFN11 ILDR2 SGCA NDUFB4 CAPS2 OTOP1 HLA-DPB1 NOVA1 HJURP OR2A12 NLRP11 CHMP3 HPD ZNF354B EFCAB13 MSH3 TNNI1 RHOH ASIC4 GALNTL5 FRG1 GALNT7 RHD CCDC159 P4HB KLRG2 HDC DPRX G6PC2 STEAP1B BRD1 CACNG5 BANF2 TMEM230 BRIP1 RAMP3 SUDS3 GPC1 BCAR1 ATP6V0C CELSR1 GDAP1 OVCH2 GBX1 SYNGR2 SPACA1 OR3A3 TSGA10 UMAD1 TTLL12 CCDC116 PCDHA6 SNX2 CCDC92 KLRC1 PADI1 HSPA1B IPO5 UMODL1 ESPNL KDF1 BHLHA9 UPB1 NIN TIGD6 HIVEP3 OLA1 LBP SCRT2 RNF168 OR56A3 PRR27 PALLD TFAP2C POM121 LACTB EFCAB6 BACE2 PPP1R21 FAM153A ELL3 COL4A2 SCCPDH AGTR1 GLCCI1 USP24 CALR3 CCNC HTR4 MSANTD1 TMIGD2 FPR2 SGO1 KLK10 SCT NOX3 SLC1A7 ABHD17A REXO1 CCDC195 SLC17A9 HLA-C ANKRD1 PERP TGS1 TMEM245 PROSER2 BRMS1L CXCL9 ATP6V0B GRB14 CIT RNGTT TARM1 PTGFR L3MBTL3 BIK LRRC53 GOLM1 ELF3 CCZ1B PLSCR4 INPP5E ADGRL3 GLP1R ARFGEF3 ZNF175 MMRN1 RAB11B PAX8 SPATA6L PM20D1 ZNF541 NUBP2 RFTN1 RBM20 SAA2 FMO4 FCRL1 RSPH6A ZNF33A P2RX1 C4B TAL1 SLC26A9 RCOR1 YLPM1 NAF1 SULT1C2 HLA-A HES2 XRRA1 GREM2 FCRL6 LAMC1 SIGLEC14 GSR AADAC INO80D FNDC4 LCN8 METTL27 RAD23A LEMD3 SCUBE1 XKR5 ZNF318 PRRC2C ERAP2 CLYBL GOLGA6L9 JOSD1 TREH C19orf33 FRMD6 CRH PNPLA7 SLC4A1AP MPIG6B GALNT17 PBOV1 AKR1C2 CARS2 PWP2 SDHAF4 EFHB GLIPR1L2 LRP11 HLA-DRB5 MAPK8IP3 NTAN1 DNM2 CHEK1 IL23A SEC22C CCDC122 DDX19B VWA5A UHMK1 FBXL3 XRCC5 MCFD2 NR5A2 STRBP COPA MYO9B NPLOC4 BLACAT1 NAV3 AASDHPPT CSNK2A2 NCK2 TRIM55 PCSK4 LRMDA SAMD7 CARD10 METTL24 SPARC EME2 TRIM67 CFAP97D2 SLC25A31 RPS15 RPL23 SFRP4 ATP4A PNPLA6 PPM1K SYNM CBLN1 KANSL1 MYCN EFCAB14 FOXD1 S1PR2 TMEM132C U2AF1 ZPR1 ZNF787 F7 MOB3A SELENOW CHTF18 EPHB4 DNASE2B TRAP1 GNA14 RNASE4 SLC35D1 IFI27 HEMGN IL18R1 C9orf72 FMO2 LMOD2 CLRN1 SART3 UBTF LAPTM4A ZSCAN31 MSANTD4 TAS2R46 SERINC5 GRIN3A CHAD KCTD8 ARFGAP3 TM4SF1 SMAD4 VPS28 BTBD10 SYPL1 RASSF10 FBXO32 COLEC11 MAP3K21 FCHO2 ABCG1 L1TD1 UPP2 TUBB8 CHLSN TTC29 TRAF3IP3 DRC5 AJAP1 RPL31 GATAD2B ANKRD61 COL24A1 ARL5C PHTF1 EXOC3L2 CLEC10A IPO13 TPP1 PLIN2 SIRAL2 ELANE NKTR STOX2 CBX4 CDHR3 CPA3 PNLIP TOX2 ACCS HLA-DPA1 ATP5MGL RNF217 HLA-DMA MCL1 ATF7IP2 IL33R PPP2R5B DDX11 AKR1C1 HLA-DRB1 HLA-DQB1 GRAMD2B FBF1 CRYBB3 CCNI TEX101 TBCC TMEM212 CPSF7 SNX19 DSC3 THBS2 OR2AJ1

Column: 41588_2024_2050_MOESM9_ESM.xlsx-Inhibitory_Neurons-Gene
Genes (1302): ATP5F1A MYO5A DYNC1I2 MRPL19 NUF2 ANGPTL7 SMUG1 CRACR2A CYP4V2 DUSP16 NELL2 CCDC82 LGALS13 GALNT14 TMEM26 AK3 CRELD1 DCAF11 BRD2 DRD1 MRPL20 DDX59 LILRA6 TMCO1 C9orf78 TMEM163 C22orf15 SACK1H SLC35F5 CX3CL1 DAAM1 MS4A4E SLC5A4 SPDYE2B KLHDC4 ANKRD29 SMYD4 VPS16 INPP5A PRIMPOL TMPRSS7 GOLGA8N CLEC18A MTERF4 PTDSS2 OXER1 PDPK1 NAA30 POMC PDGFC SLC25A34 HEXD PRKCZ MED6 OR2L13 SLC22A4 ITGA8 GPI BARD1 C19orf25 RHCG AHI1 TLCD2 FBXW4 TMEM254 NUTM2G EFCAB5 DMWD NMRAL1 TTC12 RAB13 RSU1 ZNF385B CTSS MSANTD1 RPN1 TPI1 ECM2 ZNF415 GSTT2B DNAJA4 F11 POLR1A MAB21L3 KRT17 CD109 ZP3 MAPDA TCF7L2 PDLIM3 XRRA1 PRSS56 P3H1 ACSBG2 NCBP3 ARFIP2 SCAPER C9orf72 PRKAB1 RPS18 ABHD6 RGS13 TDRD5 FAM194C OR7D2 GTF2H5 WDR19 PRPSAP1 SLC4A5 FAM184B GLDN PLPPR5 ZNF677 RACGAP1 PNPLA7 SLC28A2 DNAJA1 C12orf60 ZNF496 GPR139 AQP7 RAD51C SUMF1 YIPF5 EPHA10 KNDC1 EMILIN2 NUP214 GRK4 L3MBTL1 GSTM2 POLD3 CCDC175 DRAM2 UQCRC2 NCAN ZNF135 DHFR2 ALKBH1 CPAP NAPG ADAMTS16 S100A8 CLCNKA SLFN11 C17orf75 TMEM114 SPINK9 HLA-DQB1 CASZ1 TRARG1 TMEM177 RRP7A LPIN1 FBXL7 PPARA NSUN2 RNF8 ST6GALNAC5 ASNSD1 NSF KLRC1 HNRNPH3 RPS27L SPAG7 VSIG10 RIPK2 SRR BKGD MSH3 RNF175 GSG1 IRF7 RRH OR1F1 SLC1A1 ZNF560 HORMAD1 ATG12 KDR ABCC8 ROPN1B DACT2 KCNN4 LDHC TMEM150C SNORC TMEM18 PTCHD4 SLC68A1 WDR97 CMTM2 CRX HLA-F SLC12A3 TMEM229A RFTN1 TMEM132A MDFI TRIM69 GHRHR SNX19 CATSPER2 GSTO2 SRGAP2C SRSF4 FADS1 SEC23B CLHC1 NEGR1 GAL3ST2 FZD6 MOB3B TAS2R31 THOC7 OR11A1 NQO2 PILRB CCDC40 SLC25A24 ZNF283 COQ4 HRH1 COPS7B MLXIPL FOXN2 SENP1 SMR3B DLG2 SIGLEC10 SLC4A10 MTMR10 SBNO2 EIF5A CLEC2A CNOT3 U2AF1 LRRC10B FARP2 SBDS SUPV3L1 F2RL1 ZNF639 MCFD2 SLC27A6 CPO NRIP2 CCZ1B PITPNB DUSP19 MFSD1 CCDC102A ANKRD36 EFHB CES1 CSRP2 CCDC141 GRIN2C KHDRBS3 SOSTDC1 STRC EDF1 CKS2 ZNF808 GTF2H2 DNAH5 METTL6 OSBPL6 SRA1 P2RX7 ZNF257 TNFRSF17 ZNF503 ODF4 SOD3 SLCO4A1 C3orf52 MYBPHL KTN1 PALM3 DUSP28 CDKL2 EXOSC6 KLKB1 PRKCD MUCL3 TDRD6 PAXX EXTL2 SPON2 C1QTNF9 MICA SPAG1 ZDHHC11 KRTAP5-2 PLA2G12B SNURF CCL25 MAPK12 ACADS APOL2 CCDC9B MTHFS INPP1 ARRDC5 SERTAD1 ZNF177 CCDC77 PSMG1 TRAPPC12 WWOX RNPEPL1 ELP1 ERH UGT1A8 APOLD1 GARNL3 ZNF34 SLC25A47 CNNM1 H6PD CFD LRRC37A2 COL6A5 DGAT2 ZRANB1 ADGRE2 RWDD4 GRIA4 GNB4 DDX11 CTBP2 ADAMTS18 RELA RPIA POC5 PPFIA1 DENND2A NUDT7 TBK1 ALLC NUP37 ECI2 WBP2NL APIP HMGB4 SULT1A4 TATDN2 SNX16 MKI67 CENPP GBP1 FBXO27 C20orf96 FMO5 MICAL1 RANBP17 RBM47 GSTP1 IYD C8B OR2T6 TBL2 CALCB FSHB APTX KIAA0825 FTSJ3 SOX15 KBTBD12 ZSCAN21 CHP1 MRLN TNFRSF1A FHDC1 PLD3 ANKK1 ACOT8 SIRAL2 STIM2 ADAMTS9 PRKCB ENTPD3 MRPL35 PLEKHM2 FLNC ENPEP HIC1 SESTD1 MOB2 BEND6 FBLN2 TOMM5 CCND3 NOL6 SPIRE1 TLE7 FPR1 KLRD1 EPPIN OR2W3 SUN1 SEL1L3 RXRA CDK18 ACTL6B PDE6D LRP1B PDPN ZNF589 KPNB1 CIMIP1 ADAM18 MOCOS TMCO4 ALG8 SLC25A52 TCERG1L IZUMO2 SPDYE2 IFT88 CCAR2 FEZ2 TTC4 STK32B ANKRD44 ENOPH1 THBD SLC44A2 ZDHHC21 TPM2 FBXO15 RHOQ TNNI3 DCT KCNK12 PLEKHF2 TAF1B KIAA1217 AKR1E2 ZNF784 SHMT1 MRPL48 MRAS F11R ZNF266 GNB3 RBMXL2 JAG1 SRXN1 JAGN1 OPN4 EFCAB7 PSMB5 SLC9D1 METTL27 GGA2 OR2M3 MGRN1 BSG GPR78 AMH RSRP1 C17orf67 FBXL4 ZNF280A DRC8 ALG6 ZNF732 CEP192 NKAIN1 PTER DDX18 INO80B PDXDC1 BICC1 TMSB10 OR2L5 ZNF213 DNALI1 DDX31 MLLT1 PAIP1 SLC52A3 OSM MGAM CCDC125 COL6A1 CFHR4 MORC3 SIRPB1 ANKDD1A WNK1 WDR11 KIAA0513 IQANK1 GINS3 INVS HELB RASGRP3 IKBKE SLC75A1 WFIKKN1 TFCP2 EGLN3 CDK10 ATG7 TCEANC2 MYBPC1 PLK5 GPR39 PKIB MTHFD1 C3AR1 HSD17B13 KLHL7 GGPS1 IRF6 TIGD3 CASP8 DDX60L FTCD CCDC32 CADM4 FKRP AEN POLQ FOXK2 PLGLB2 ZNF726 LINGO3 TXNDC15 NUDCD1 MICALL2 MERTK TMC5 ITPR2 PHLDA2 MAP1LC3B COXFA4L2 HUS1 LCA5L ANXA5 ITLN1 SOCS2 CCDC66 SFXN4 AIFM2 GALC CRYBG1 HPCAL1 RTL6 EXT2 NFATC1 OTUD4 RPUSD2 ASPN PSMD4 ANKRD45 TMEM100 NFKBIB MFAP3 AGBL1 L1TD1 EXO1 WFDC10B LCN15 CERS6 METTL3 SOHLH2 CDK5 ABL1 KATNAL1 ACADM OPN3 RSPO4 FGGY RNF114 CAV3 LEKR1 HLA-B TEDC1 MYSM1 SERINC2 ZMYM5 CCR8 TTLL12 CATSPERB ZNF679 ALDH8A1 CLOCK PTF1A VNN2 PCOLCE2 PRUNE1 AEBP2 LY6G5C PWP2 ZNF514 TMIGD3 STARD3 RSPH10B2 KIF25 HLA-DMA ZC2HC1A PEX5L NPIPB2 RFC4 SMIM22 TIAM1 CEBPA CKMT1A TWSG1 EPB41L5 CASP14 PEBP1 FGFR4 PCCB ANLN ZNF880 FANCA CAPS PAH IGFL4 GFPT2 ZKSCAN3 RPS6KA2 ERAP1 TIMM23B CUEDC2 TCEA3 C4A CCDC38 SERINC1 ZSCAN18 OR2M2 PCSK6 WLS PTGIS B4GALNT2 SYVN1 EPN3 FSHR FIGNL1 SLC9C2 CYBC1 EFCAB6 SERINC5 SPCS2 AURKC VARS2 CDH26 COL15A1 ARHGEF28 SLC19A3 MGME1 XKR6 PM20D1 HMGA1 CTRL KANK3 ANO8 ZNF75A ZC3H18 ZNF736 SGSH CCDC47 TAMM41 ADO OR2L3 EEF1B2 CASP7 TDRKH DRICH1 BCL2A1 GABRB1 TGFB1I1 IL10RB CENPO COL6A6 P3H3 HLA-C ANKRD36B POFUT3 RHD ZNF100 TDP2 PARVA EMC4 PPIF DNMT3B KBTBD8 UNC93A COX6C MKNK1 FBLN1 ARK2C HGFAC CPA1 CD247 TMEM50B FLG2 RBM6 FBXL3 HRAS DAPL1 HSPA1L ATP5MC2 FPR2 NEK1 FANCG LCLAT1 SUSD1 HCST SAXO2 ILDR2 TTLL5 SIGIRR KIF6 USP17L7 ZNF14 ACCS HDHD3 MED27 DUSP1 INPP5B ADAMTS20 CARD9 ARPC2 C2CD4B FAM120B ST6GAL2 BDH1 SYCE1L DHRS1 TTC21A APPBP2 GPN1 TATDN3 MYCBPAP ACOT1 TTC23 TTYH1 TUBA1A PRSS55 OR8D4 POMZP3 CHAF1A C18orf63 VTI1A PLEKHA5 FABP1 CHAD SLC1A4 TRIL ARMC2 MORN4 COL18A1 LRRC37A DOP1B ABRACL ZUP1 GSTM5 XKR9 DTNB SLC4A11 ZNF730 PSMD13 ACP6 DBF4B SLC15A3 FLOT1 RWDD2B UCHL1 KLF9 NRBP2 RNASEH2B CAPN8 ITGAV CSNK2A2 CFAP90 CFH CRYBB2 THNSL2 DDX10 TULP3 RAD1 CHRNA5 PCDHA9 FNTB CREBL2 PRELID3A XRCC2 C9orf153 POU2F3 ANKRD18B USP42 SERPINF2 AAK1 RELL1 RHNO1 GCAT FEZ1 PM20D2 PLEKHA2 DNAAF5 CLEC2D HEPHL1 STK17B AMER2 IVD GPX8 TULP1 LINS1 PAPSS2 MON1B MAGOHB PYROXD2 DAB1 BTN3A2 SMCO4 KNSTRN FAM177B MICU1 ACYP2 CCDC15 ARHGAP42 LRRC69 DRC4 TDRD9 TSGA10 LHFPL2 NPIPA5 CHPT1 ALDH7A1 BPHL FPGT FRAS1 PRRX1 SNX8 ATP5F1D TOGARAM2 ZBTB22 SLMAP DNHD1 PRSS12 PANK1 DELE1 PKD1L3 DCUN1D5 ZCRB1 F12 EPHA3 SNRPF MTUS1 PRPSAP2 STIP1 FN1 TLR10 ZDHHC13 USP24 ZNF429 CLIC5 WNT4 ZNF534 CD6 GALNT3 STX5 ZNF300 WWTR1 FAM53C CYP51A1 ADAT3 JUNB ZNF787 MPPE1 SOD2 PCDHGA9 GET4 PLEKHA4 FBXW7 GUF1 WBP11 FAM162B PSMD9 STC2 TSPAN2 MYRFL TRAF3 HADH INSL3 IL18RAP C11orf97 FBXO32 FAM153A LSR SCRN3 KANSL1 CCDC59 RBM11 CHLSN OCSTAMP HLA-DPA1 IL17RA SIRT6 BRD9 SPATA1 THADA TNNT3 IL15 ATF7IP2 FLG TRMT13 NEURL4 SCAF4 A1BG BCAP29 RGS7BP LCOR HOPX CLPTM1 RAB27A STEAP2 RCVRN PPP2CB ROPN1 ZNF117 HLCS MROH6 NCAPD3 PELP1 TPPP2 CYB5A CIAO3 PTPN20 HEATR4 TPGS2 SPATC1L RGMA CERS5 NINJ1 ZNF568 MTCH2 MUC20 TARM1 COL20A1 ITGA1 OGN HDDC2 GMCL1 COL28A1 MPPED1 TSN PCM1 MRPS18C MMAB RIBC2 SLC35B1 COL3A1 ANKRD1 OR7D4 SMC2 MKKS ATP6V1E1 HAAO CAGE1 YBEY SSBP4 ULBP3 KNOP1 AKR1C1 CFAP58 QSOX2 PPA1 PKD1L1 ZNF566 ZNF273 IL17RC SYNDIG1L TECTA TUBA4B COX4I1 TRPV2 M1AP SHTN1 DCAF5 PTOV1 PDGFRL ZNF208 AVP BZW2 DCXR MME GALNT18 URB1 NPTXR TRIM5 CHRNA3 MRPS35 KIAA0319L CNKSR1 BAG3 LTBP4 UBAP1L SLC7A9 SCRN2 GNPTG L2HGDH COX8C C1QTNF7 PPP2R5D MICB OR2M4 MEIOB RBP7 SPMIP2 FCER1A GATC DIRAS3 IL18R1 HSPA12A RYR2 RNF144A MX1 DEMA1 PPP1R3D DSCC1 CALML6 CKAP2 AGMO PAX8 ZFP14 GSTA4 SMARCD2 SPAM1 MAP2K5 FLYWCH1 ZSWIM1 ZNF793 MALRD1 SPATA7 SRRD SLC35G5 SHISAL2B HSP90B1 OR51E2 LRRIQ3 LANCL1 PSEN1 CCDC92 C16orf89 LONP1 ZNF234 COL24A1 NAPRT DNAJC15 EBPL FCN1 ADGRF4 DPH1 PDLIM4 LYSMD4 GP6 WDSUB1 CYB561 MKX UBE2G2 ADIPOR1 NREP POLE2 DRAM1 OPN5 LMO7 SGK2 FAM209A ACER3 CFAP100 WDR38 ARHGAP24 ST6GAL1 PDLIM5 TRIM44 NUP98 TAF1C RUVBL1 NLK GYS1 TMPRSS11A YPEL3 HLA-DOB HSD17B14 ZPR1 ITGAE RRAS POLR2J2 DEFA5 ADAMTSL5 AVPR1B GSTM3 COLEC11 RAB22A SLFN14 S100P ADRA1D TMEM74B DHRS4L2 ADGRL4 MYH11 CLUL1 IGFBP5 MARK3 DCTD ZNF320 ZNF202 DHX37 PRPH2 HBS1L MRPL23 MUC4 PTPN12 GOLGA6L9 METTL18 MFAP3L NCR3 GFM1 CDHR5 CR2 VPS53 CLDN16 RGS16 VPS9D1 SMIM7 NRG4 HAPLN1 COBLL1 RBAK CCSER1 POP5 FAM120AOS POTEH GSTM4 UBR5 NMRK1 GSTA2 ATG10 MRPL41 PPP1R3A ZSCAN31 MAEL ENTPD1 STX18 FOXRED1 MYO15A SLC39A8 DTD2 ITM2C GABARAP ESPNL QRSL1 QPRT RAD21L1 RGPD8 ZNF675 NBPF26 BAHD1 SYN2 CYP2A13 CYBA CABCOCO1 HFM1 IBSP ITGB3BP RNF39 EOGT COA1 COX19 KLRC2 ADARB1 PTH1R MBLAC2 C4B SNX29 GOLGA8A ASRGL1 NLRP2 TNK2 TTC3 GRAMD1B DEFB131A IQCN TBC1D12 MMP26 KRTCAP3 GLIPR1L2 FN3K KAT8 THRAP3 PSCA DEPDC5 VSTM1 C5orf24 SH3BP2 OR7A17 RNF5 STAP1 AVEN IKZF4 C8orf74 LIAT1 CCDC198 PCDHB2 RHBDL3 PHACTR4 HCFC2 PATE4 SCFD1 TBC1D3F B3GAT3 PTCD1 REPS1 C1GALT1 SLC22A31 GOLT1B PRDX5 MTMR6 LIPG ZNF446 PLEC STOX1 BTG2 CISD2 QTGAL FNDC1 SP140L KCNQ1 NPIPB6 KRT26 ZNF846 KCNT1 ANO5 PSORS1C1 STK40 HLA-A CAMLG ZNF580 ZNF80 SORCS1 ARVCF TCF19 SKOR2 BTBD16 BTN3A1 SCG3 BEND7 RAI14 PLSCR1 MORN3 C6orf52 ART3 SAXO6 TRIM31 AKR1C2 NAA15 PXYLP1 TSLIG2 STK10 CA8 CTBS XYLT2 NVL COQ9 ABR TMEM52B RRP1B TIAM2 TRIB1 PAK6 CCDC7 NTSR1 INO80D LHX6 CCNB1IP1 CCDC163 FABP12 PSAT1 PIAS4 SMARCA2 NUTM2B TBC1D3D OSBPL3 IQCB1 ABAT THEM4 CDCA7L ARL17A ATP6V1C1 LPAR3 OR2L2 MTCL1 OTUD3 DHX15 COMMD6
